Paper: PMC11852249
Gene lists read by software from the paper's tables and supplementary files (Rummagene). Names were converted to human gene symbols, whatever the organism studied; row order is not kept.

Column: biomedicines-13-00274.nxml-Table_1-Gene_ID
Genes (8): ACTA2 COL1A1 GAPDH CCN2 TIMP1 COL3A1 MMP2 RELN
